Gene lists read by software from the paper's tables and supplementary files (Rummagene). Names were converted to human gene symbols, whatever the organism studied; row order is not kept.

Genes (9): SELP CD28 ITGA2B FAS CD14 PF4 CD8A CD4 PTPRC
Column: jciinsight-9-175800-s021.pdf-5-Antibody

Genes (1096): FPR1 ATP2B1 CD69 LDLRAD3 RPL30 MED13L RILPL2 CLIC2 FNBP1L RPS21 CTBP2 CASP3 NDUFAB1 SIGLEC5 HMGB2 SMIM1 SUB1 GMPR LIMK2 DEDD2 CBX1 UBE2B BIRC3 HK2 ANO6 GPR141 ARHGAP5 ATP1B3 PABPC1 DYNC1H1 HEXA DDX17 DESI1 SELPLG SLC25A37 ENSA TPI1 LRCH4 RTRAF RNASE6 AIM2 NADK ALDH3A2 PECAM1 BLVRA SLC46A3 LIPA USP3 PTPRCAP PRKACA SLC6A6 MRPS15 CYBRD1 TYROBP CTSS TMPO SCARB1 FCER1A SEL1L NRGN SPNS3 ITGA1 JAG2 ATP6V0D1 RPL7A RP2 MXD1 TMEM109 CD38 MAP3K8 OSTC SNX10 OTULINL SMDT1 RETN NCOA3 SLC7A7 GCA GABARAP TLR4 TUT7 CD53 RNF114 PHB1 TREM1 HINT2 S100P RPS23 TMEM243 S100A4 PLA2G7 VGLL4 IMMP1L MTARC2 GALNT1 PAM CDC42EP3 CFP TMEM123 RB1 DPH2 PF4V1 GSN KMT2C IGSF8 RPL32 IFT57 SRP14 CSDE1 HP1BP3 UVRAG RNF181 CMTM1 PYCARD ZYX YWHAE MAP1LC3A QSOX1 DPYSL2 IRF7 CHST15 KRR1 CAST SIPA1L1 CYSLTR1 AQP3 TCP11L2 UBE2R2 UBE2L6 DNAJC19 VASP CLPTM1L GZMB GRK2 MRPL9 CLCN7 SLC31A2 SHTN1 SLC40A1 ADGRE5 SLC11A1 KIF2A CCDC88A SPOPL NFATC2 TMEM150B PTPN2 PDCD2 SGMS1 NUDT3 ADD3 LAGE3 TP53INP1 MYO1G PGD CYB561A3 STAMBP RSRP1 NDUFV2 CD47 MRPS25 AKR7A2 RNF145 SPIDR ZFP36 PKIB CYP2S1 CASP4 SERPINB10 TMEM258 PTPN18 TNFRSF1B HMOX2 RPS16 CAB39 LASP1 LPXN BRI3 RTN4 CNPY3 NUMB NXPE3 MTMR3 NPM1 RPL9 RPL8 FGR PLA2G15 NUCKS1 ARNT TBK1 MT-ND2 STEAP4 PHIP NAIP COX6C APLP2 TSPAN14 NR4A3 SHISA5 RIOK3 UGCG CPM BZW1 HMGB1 SOS2 PUM1 PDCD11 RAB3GAP2 BHLHE40 ANTXR2 SLC38A5 DUSP18 TMED5 HHEX CRIP1 ADAM9 CTBS ESYT1 ZEB2 SLC25A43 PPM1F FLOT1 SYK RPS29 TSPAN2 CIMAP1B RPL23A UBA7 RWDD1 SELL PDCD6IP RPS11 PRMT1 HVCN1 MICAL2 SERPINB9 QPCT ARL6IP5 SPCS1 CHD1 CTSD AKAP13 MAML2 EIF4EBP1 GLRX THBS1 ITGAM TRA2B RAB11FIP1 VAMP8 CFD CSF3R SRGN SLC35E3 SND1 UBE2E3 TESPA1 IGFBP6 NOTCH2 FBXL3 HMGN3 IL6ST NAXE MICAL1 RPL10 FUOM LRRC8B MT2A IL6R IFNGR1 EMB GRAP2 KLF10 PPA1 EEF1G JCHAIN FCHO2 METRNL GTF3A IAH1 IDH2 CAPN1 PPP1CA GCN1 BBX RAD23B HERC1 AMDHD1 MACROH2A1 NCOA4 FLVCR2 HYI LSP1 LRRFIP1 EFHC2 EAF2 KCTD20 YWHAB NDUFS4 KYNU H2AC20 FBXL5 STX3 ATL3 PPBP B2M S100A8 MAST3 OGFRL1 HNRNPH2 LENG1 IFNGR2 SINHCAF TOM1 PTTG1IP S100A12 CD93 MIF OSTM1 TMEM127 PSAP PFDN4 PPP1CB SEMA4A AIF1 KCNQ1 RNF213 DRAM1 NT5C2 PIK3AP1 MOSPD2 FOSL2 MT-ATP8 WASHC4 KDM7A TM9SF4 IL1R2 LSM5 SELENOS SEC31A LAT2 RESF1 RPS3A SMPDL3A TRMT112 BTG1 ARF5 BLOC1S6 MYLIP MFNG PISD MGST3 JDP2 MFSD1 EPB41L2 COX17 SRI PDLIM1 KLF7 TSC22D1 SIGLEC1 GMFG RBX1 DOCK11 CAMTA1 CDK2AP2 PDIA6 SNRPB2 PTPA RPL17 SIRPB2 PLEKHB2 MT-ATP6 GNA15 PHF21A SNX2 SLC36A4 SLC47A1 RNF13 BCL6 RXRA PRDX5 JAK2 LYST CYFIP1 RNF34 ALDOA TGFB1 TIFAB ERO1A PKN1 MAP2K6 ARL8B SYNGR2 GUK1 UBR2 HCST KLF3 UBE2N CCDC50 C1QBP AGTPBP1 RPS12 CSF1R DUSP1 TFPI NCK1 BCL11A CACUL1 REEP3 NCKAP5 SPINT2 GTF2E2 LY96 SLC30A1 TMEM205 SEL1L3 NGFR L3MBTL3 TPPP3 RAP2A ALOX5AP YPEL3 PRR13 NFAM1 CD44 GNS UPP1 SERPINB1 TXN2 PPM1G VMP1 WSB1 CLEC7A OGA RAB6A PPP3CA RPS4X ANG PDE4B NQO2 FCGR2A ANP32E SGK1 RPL37A RPL24 IL2RG PDK4 SLC2A6 ITM2B KIAA0513 ITGB1 ADAM19 H1-4 MT-ND4L RPS7 NEK7 SEC61G ACSL1 SERINC1 SLC35E2B ITGA2B TBCB APEX1 STXBP2 DNAJC13 CYB5A ELOVL5 PIAS1 UBE2D3 DCTN4 STK4 TXNIP GNG2 RPL35A MPEG1 RPL13A ENTPD1 CA9 GPCPD1 ERBIN NPL RBM47 CD68 TLR3 SPATA6 ELOVL7 WDFY4 STX16 HSPD1 NAGA RPS5 CALCRL HSPE1 ITCH PFDN6 REEP5 SNX9 BIN1 DAPP1 BID HDGF LILRA3 MYL12B PTPRC LST1 VDAC2 MT-ND3 DDX3X ZNF385A RMND5A PRKAG2 FCN2 SAT1 MKRN1 CST7 ATP5IF1 ITM2C PRKRA RPL6 SCN2A NUDT4 EVI5 MED28 CALCOCO2 RAB8A CCDC6 GLA CD164 PPTC7 ZC3H11A GTF3C6 TBXAS1 AGTRAP SORL1 GBP7 TCIRG1 ACTG1 CAT RAD21 RPS8 TM6SF1 GAPDH MSN ANXA3 GTF2I CPD SLC41A2 CD83 DSE KDELR1 RAB10 CLEC1B SULF2 STX11 AP2A1 PXN ASAH1 VCAN LYZ FCHSD2 NRG1 DNAJC10 POLE4 CD1C TAOK1 PLXNB2 SCP2 CYC1 GSDMD ID3 CYBA NDUFB4 EEF1B2 CD36 ATP6AP1 RPL19 SLC16A3 DAZAP2 CMPK1 LAMTOR4 CELF2 IRAK3 AMD1 SFXN2 TCF4 BTF3 BNIP3L PTAFR DNASE2 MATK TKT TUBA1A ADGRE2 TNNI2 SLC9A9 PUM2 NFKBIA RPL26 HIF1A GNB4 SQOR KRTCAP2 TMEM59L HNMT CDK2AP1 GPNMB IRS2 FOS ZFP36L1 SULT1A3 H2AZ2 TREML1 PRKCB HIPK3 SSBP1 TMEM33 PLAC8 RGS2 TAGLN2 HMGA1 CSRP1 ARF6 LGMN CXCL16 SNRPE PRMT3 FAM111A PAXX CLTC EPS15 EIF4G1 EIF3K RPL27 ATP6V1B2 RACK1 AGO4 SVIP DDT RPL3 ADAM10 PRNP TMBIM4 MXI1 ARHGDIB MIDN TGFBI OAZ1 TICAM2 DUSP6 ESAM STK24 PAK2 FKBP2 VEZF1 NCF2 TNFSF12 LYN IDO1 GAS7 MT1E SMOX ANKFY1 SSR4 PHF3 LBR RPL22 PCYOX1 ITGB7 MORF4L1 FTH1 AFF3 GNAS PARM1 IL13RA1 AXL COP1 EIF4E3 CKAP4 PPIB EIF3I SNRPD2 ENDOD1 ZDHHC14 NPEPL1 WLS THOC7 DHRS7 RPS2 MTPN TIMP1 CD2 MAP1LC3B MPIG6B LAP3 LTA4H EIF4EBP3 INPP5F FOXO3 SEC61B CCNDBP1 ACSL4 CELF1 LMNA SLC2A3 DMAC1 NFIL3 H2AC6 PLEK CLEC4A LAMP2 GLIPR1L2 SCAMP2 MEF2C ANXA5 ZNF75A PF4 RABGAP1L IVNS1ABP CTSB ATP2A3 TYK2 HEXB ATP5MC3 RHOG SLIRP SMAP2 NME1 ETS1 ACAD10 IGSF6 CCR2 ARHGAP4 CAVIN2 GALNT11 PPP1R18 ISG20 GIMAP4 MAPK9 RETREG2 ANP32B RHOA FPR3 GAB2 SNRPD1 LNPEP ARHGEF10L PSTPIP1 DDX5 ANXA11 VPS9D1 BZW2 PYGL NUCB1 MAP4K1 ARHGAP21 KLF6 GAS2L1 ARL6IP6 SSH2 IGFBP7 CKS2 CLEC9A HEXIM1 FCER1G PSEN1 FDX1 TMSB4X SLC43A2 TIAM1 RGS1 SOAT1 CAPZB FLT3 RNF130 RC3H1 DST DTWD1 BLNK ATP5MC2 AOAH NIPBL GLUL PPP1R15A CUL5 CYBB PPT1 RHOU HK3 MED25 RAVER1 MBP FAM107B CD9 ADAM17 ABCB7 CX3CR1 NGLY1 HGSNAT ENO1 RPL27A MEGF9 SLAMF7 RCSD1 MCMBP PLEKHO1 TANK PLBD1 ASF1B APOD PTGER4 NINJ1 PGAP6 MAP3K3 CD79A UCP2 TLR2 CCR1 LIMS1 CST3 RTN3 CLNK NLRP12 DCPS RPS17 KLF9 PSMB9 FTL NCF1 STMN1 RGS10 H1-3 COPA SERPINA1 FAM91A1 PLD4 PLXNC1 TMEM14B PTBP3 PPM1J ATP1B1 MRPL11 FHL2 IDH1 MRPS21 PSMD14 EHD1 CCND3 RPL39 YJEFN3 FGD2 MKNK1 RNASET2 DNAJC25 TNFRSF21 RAB27A CALM3 MDM2 GLIPR2 FUCA1 RBMS1 SEPTIN6 SKAP2 DPYD CD14 LRP1 FN1 PPP1R14A FCN1 S100A9 MAP4K4 ST8SIA4 CYCS RELL1 PTK2B VDAC3 KCTD12 HMOX1 SEPTIN5 RPL35 MARCHF1 PTRHD1 DMXL2 MRPL21 MTCH2 FYB1 NT5C3A KLF4 DDIT4 MS4A6A ARRB2 IL7R ATP6V0E1 CCPG1 NAP1L1 ZNF703 TSPO NHERF1 NUAK2 GPR183 PDCD5 ACTN1 CLEC2B NCOA7 VPS13C SESTD1 FLNA PFDN2 RPS24 GAS6 RPSA NME3 LAPTM5 NHP2 PELI1 PPDPF SETX PRXL2A SEPTIN11 ABHD2 RGS18 RPL5 IRF8 ABTB1 CFDP1 PGRMC2 AKAP17A UHMK1 SCPEP1 CD163 PILRA PNPLA2 TMX4 BACH1 MEPCE TIGAR CTNNB1 DYNC2H1 RPS3 CDC42SE1 STAG2 SPRY2 CEP85L TNFRSF1A CSTA IFI44 CD59 TBC1D8 EVL TUBB6 ZFYVE16 BATF3 IPMK LMO2 GNG11 CCDC85B MRPS33 ANXA2 TALDO1 ACSS2 TNFRSF10A SLAMF9 SHE RPS15 PLD3 LGALS3 GABARAPL2 SOD2 VAMP3 RGCC NPC2 CARHSP1 DGCR2 AKR1C1 ACAP2 CPNE2 HSP90AB1 RPL15 HBP1 UBL3 PRDX6 DELE1 IGF2R RPL36 RPS25 STAC3 JUN LCP1 CERT1 LGALS3BP PFKP CTSA MX2 LAMP1 LDHB UFC1 COX7A2 IL17RA NAMPT RNF149 ZSCAN18 AZU1 ITGA4 SDCBP AHNAK RPL10A RPL22L1 IL1B PRAM1 DSTN SPTSSA RENBP MEF2A IRF1 FABP5 RNF141 XPO6 IQGAP1 CBFA2T3 ATP5MC1 INTS6 RNASE4 MYO1F RPS20 RFTN1 STING1 RPL23 VMO1 MYL6 SCARB2 SH3GLB1 RBIS GADD45B MS4A7 EDEM1 CCL5 ZNFX1 HEBP1 MSRB1 TGOLN2 COXFA4 CASP1 UBE2J1 CRISPLD2 VOPP1 PAFAH1B3 CCDC69 PTBP1 HEBP2 PLEKHG3 ANXA6 CSGALNACT2 SNX18 NCF4 WDFY2 ACTR2 NPEPPS FOLR2 CHST12 ATP5F1A STAT1 CREG1 C5AR1 LENG8 NET1 SOX4 POMP VCL DNASE1L3 CD74 ODC1 APOBEC3A FCGR1A MCUB FNBP1 FAU IFI16 SLC25A4 ALDH1A1 ARG2 PPP2R5A RPL31 SETD7 HERPUD2 DIAPH1 VSIR GPX1 NCAM1 FNDC3B SNX22 BRK1 SLC12A6 NR4A1 USP15 ATP6V1A
Column: jciinsight-9-175800-s023.xlsx-CS030699_cluster_9_10_MAST_mark-Supplementary_Table_4_The_DEGs_between_CD41_CD14_monocytes_and_CD41-CD14_monocytes

Genes (5): NLRP1 RSAD2 LGALS3BP CSF2RB IL22
Column: jciinsight-9-175800-s025.xlsx-Fig6D-Unnamed_0

Genes (16): PSMD5 SEMA7A GAB2 PNPT1 OASL PDGFA PML CYBB IRF8 SPP1 BYSL CSK OAS3 CIITA ALPK1 ADAR
Column: jciinsight-9-175800-s025.xlsx-Fig6E-Unnamed_0

Genes (21): CSF2RB LGALS3BP ADAR IL22 OASL PML IRF8 PDGFA BYSL SEMA7A OAS3 ALPK1 CSK PNPT1 NLRP1 RSAD2 GAB2 CYBB CIITA PSMD5 SPP1
Column: jciinsight-9-175800-s025.xlsx-SFig4-Unnamed_0

Paper: PMC11383375
